Paper: PMC3253788
Gene lists read by software from the paper's tables and supplementary files (Rummagene). Names were converted to human gene symbols, whatever the organism studied; row order is not kept.

Column: pone.0029830.pdf-1-Gene
Genes (16): LY96, TLR3, TLR4, TLR7, TLR2, IL6, TLR1, TICAM1, TLR5, TNF, TLR8, TLR9, TLR6, TLR10, CD14, GAPDH

Column: pone.0029830.pdf-2-Unnamed_0
Genes (12): GAPDH, RLBP1, TLR4, TLR9, TLR5, TLR3, TLR1, GFAP, TLR8, TLR2, TLR6, TLR7
